Paper: PMC9062332 (part 2 of 2)
Gene lists read by software from the paper's tables and supplementary files (Rummagene). Names were converted to human gene symbols, whatever the organism studied; row order is not kept.

Column: mmc5.xlsx-Supplemental_Table_S4-display_name
Caption: Supplemental Table S4
Genes (1027): WDR18, PDS5A, UBE2D3, ABCB6, VMA22, RTF1, NCLN, BAG1, EEF2, TRAPPC5, GCFC2, DNAJC13, LAMTOR3, SLC9A9, HEATR1, DDX5, EMC1, SNX3, TECR, CDK5RAP3, TPR, FEN1, LSM14A, PARP1, RAB1A, GEMIN4, RPN1, YWHAQ, RTCB, KIFC1, ILF3, ABCD4, PPP2R1A, MARK3, CNOT6, STX8, CPT1A, LARP1, EPHA4, VCP, AIMP1, SEC63, CHD3, WASHC5, WLS, MPC2, HYOU1, SAFB2, PHKA1, DNM2, MYBBP1A, IPO4, PRKAG1, CAPRIN1, RPS14, TOR1AIP1, DOP1A, TUBB4B, RAB4A, NCAPD3, SYP, NOC4L, STX5, UTRN, HSD17B7, TOR1A, TIMM23B, STX10, STIM1, STRAP, CDC27, PIGT, CPSF3, PLAA, MARK2, ACTG1, MTCH1, TXNL1, DERL1, EIF3F, RPS9, UBE2N, PSMD11, SLC2A8, PSME3, DHCR24, CNNM2, CLCN7, PWP1, YWHAZ, VPS13A, PDCD6, ERLIN2, ATP5PD, AMFR, VIM, ZWILCH, PRPF39, CNOT7, GOLIM4, TNPO2, CCDC47, AP3B1, EIF3E, RPL7, GAPVD1, PA2G4, RPS20, GOLGA7, POMT1, CYC1, RPL28, EXOC2, PSME2, FXR1, RPS12, API5, STT3A, AAMP, RPL36, TSPO, ARFGEF1, CLCN5, EMC3, KCMF1, LRRC8E, NOP58, ENO1, NAGLU, STMN1, NOP56, AP2B1, ERH, NASP, MRPL23, P3H1, BAG6, UQCRQ, RAB9A, KARS1, HNRNPH1, DYNC2H1, HSPA13, DPM1, PVR, PRKDC, COG1, RAC3, PSMD3, LRRC40, PNKP, TAPBP, LDHA, TJP1, RAB1B, GNA11, DDX39A, MSMO1, RPL5, SPCS1, MRPL2, SAMM50, TUBGCP3, RPL13A, CYFIP2, YBX3, ARF4, ARPC1A, DSP, GORASP2, SEC22B, FTH1, ITPR3, RHOA, ALG14, ANXA11, LMAN2, AGPAT1, ATP5MK, SEC61B, NUP155, RAB3A, MSH2, STXBP5, CHP1, IPO7, GET4, CTPS1, GART, UBXN4, PCNA, RAB2A, SLC25A5, ATP1B3, CYB5B, PFAS, PEX13, EEF1E1, VPS33B, SPTLC1, TACC2, ITGB1, UBA1, COG5, MT-CO2, AP5B1, PFKP, DDX46, PRMT3, TUBGCP2, COG7, FANCI, RBBP7, RPL21, RPS6, COX5B, PABPC1, EWSR1, AIP, IQGAP1, PDIA6, PHB2, MFN1, PHKB, RPS10, CDC37, MYCBP2, HNRNPA2B1, SLC30A5, BCS1L, MRPL41, UFL1, COX6C, RAC1, RCN1, AAK1, STX12, RAD21, APH1A, PIGK, XRCC6, HOOK1, OTUB1, DNAJB6, RPL32, TIMMDC1, USP27X, SNRNP200, SLC29A3, VAMP8, DYNC1H1, CS, DNAJB11, TMED3, IMMT, PSMA1, GEMIN5, RAD50, CPSF2, TLN2, DDX20, UTP18, KRT1, CSNK2A1, SRPRB, CHTOP, CALR, HSPA5, EIF2B1, LAMTOR1, HSPD1, GSK3B, DSG2, TREML2, SELENOK, LMNB2, PRKACA, SEC31A, AIMP2, NCSTN, RECQL, CUL3, PAFAH1B3, HCFC1, RPL18A, POLDIP3, TMED9, PTGFRN, MIA3, ESYT2, UBL4A, PPP2R5C, ATP1B1, HTT, SLC25A4, ANKZF1, KDELR1, RAB3GAP1, PCBP1, ALCAM, PEX16, ARCN1, TLN1, MAPRE2, KIF2A, RPS18, SEC24A, TMEM97, GNL2, ARF3, MSH6, DERL2, FKBP10, DDX6, TGOLN2, AK2, WDR3, DDX47, CHMP2A, GTF3C3, RPS5, RPS8, EXOC6, EIF3L, CYB5A, STAG2, MED1, ERLEC1, RPL30, SLMAP, COL4A1, RAB21, ATP8A1, RBMX, JUP, PDXP, MAGED1, RAB5A, EIF2B3, EIF3I, PGAM1, RPL13, ARL1, LSM10, GLMN, RABGAP1, RAB14, PSME1, GNG12, PARG, GFAP, CFL1, RPLP2, LAMTOR4, VPS53, ANAPC4, PHKA2, SCD, SRP72, RAB11B, ATP6V1F, LBR, VTI1B, EEF1A1, TOMM70, PIGU, RPSA, SEC16A, RPS7, CLTC, RPS27A, FLOT1, FBL, MRPL47, UBQLN4, EMC7, AKAP8, UQCRB, EFNB1, LYAR, ALG1, RPS26, ACSL6, VPS52, PML, HSP90AB1, GNG4, COX4I1, ATP6V0A1, NDUFB9, COX7C, CDC50A, HACD2, SURF4, USE1, GTSE1, RPL15, DNAJC10, SIGMAR1, COPG1, AP3D1, PRKAA2, XRN1, TMED10, NUP188, MYO5A, CARM1, NDUFAF4, MATR3, CNOT1, UQCR11, ATP2A2, CD81, BSG, TRAM1, OGDH, SVIP, ITGA2, RRAGB, HLA-B, YTHDC1, PRKAR2B, LAS1L, MCMBP, PRPF40A, ILF2, EGFR, PTPRA, RPL11, MFN2, NUP205, MED16, MBD2, SEC22A, COPE, GSK3A, DDRGK1, SLC16A1, MDN1, PPIB, PPIL2, UBR4, UBAC2, TEX10, APLP2, SRCAP, LRP1, UGGT1, MCAM, ATP11B, STX16, INSR, SEPTIN7, SEC61A2, RARS1, RAN, DCTN2, NAPA, HSD17B10, NEK9, MT-ATP6, MMGT1, HELZ2, DDX24, KRTCAP2, MRE11, RAB27A, CHMP6, AGPAT2, CHERP, CANX, ATP5F1C, NDUFB1, HK1, DOCK7, IGSF8, EXOSC10, CYB5R3, KRT2, ABCE1, VAPA, COPB2, ATP6V1A, YIF1A, HLA-A, GET3, TRAP1, MCM7, COPZ1, CELF1, NME1-NME2, VPS29, NAT10, EXOC3, NCKAP1, EDC4, RUVBL1, EIF2AK2, ATP11C, RPL23, NUP133, RHOT1, HPS6, VPS35, XRCC5, COX7A2, PIGA, NDUFAF3, LARP4, ELAVL1, LDHB, FYN, PKP4, CEP170, MRPL10, RRP12, SACM1L, SPHK2, ATXN10, SDCBP, MTHFD1, BCL2, DIPK2A, UQCRC1, DPM3, ANKLE2, MT-ND2, PRPF6, PEF1, EPB41L2, DNAJB14, IQCB1, STARD3, MPC1, PIGS, IPO5, RPL19, ATP1A1, VLDLR, EPHB4, FLNA, HSPA8, PLXNB2, CAT, A2M, PSMC1, SLC38A9, OSTM1, RPL24, GOLGB1, ACIN1, NCAPH2, SSR4, CAMLG, WDR43, NKD1, CACTIN, YIPF4, SERBP1, DLST, NUP42, BET1L, CHMP4B, BID, PTPRS, SYVN1, GNA13, DDX42, PRKCQ, VKORC1L1, MAGED2, IRAK1, AFDN, SEC23A, SEC24B, CTDNEP1, RAB8A, MRPS24, POMT2, SCARB1, RANGAP1, DCP2, ATP6V1B2, PRPF8, ATP1A2, NCAPD2, DDX17, TTLL12, TMCO1, SLC7A5, SLC7A11, KHSRP, PEX11B, EIF4A1, CADM1, RAB2B, MTX1, HAX1, STARD3NL, CD276, SNAP47, MTA1, GOLGA5, OCLN, GNAS, GNL1, SDF2L1, HJURP, MAP1B, SSR1, XPOT, RPL12, RNF31, SPCS3, IQGAP3, PSMC4, WDR41, WDR77, HSP90AA1, NUP88, SLC30A6, GAK, SNAP29, RABAC1, GPAA1, GNAQ, TOMM22, HERC2, USP9X, NUP214, PHB1, PPP2CA, RAB5C, RPS23, HSD17B4, DNAJC7, RTN1, VPS35L, PRKRA, COPB1, SELENOS, PGK1, TOMM5, PKP2, EXOC4, LMNB1, LYN, ATP1A3, XAB2, VCL, OSBP2, RPL27, HLA-C, TUBA8, GANAB, AP2A2, TUBGCP6, OSBPL3, PSMC5, ENPP1, EDC3, NRAS, ABCD1, TP53, POLG, PKM, PAFAH1B2, ARL2, DYNLL1, SRPRA, SCRIB, ESYT1, PSMC2, PCYOX1, ATG9A, ECPAS, SNAPIN, MLEC, GET1, KNTC1, NBAS, CPSF6, ACTB, RPA3, RTN4, DTNA, FTL, ABCD3, HNRNPC, EIF5A, CHD4, PLEC, ACTA1, DDX18, IGF1R, MRPL28, PSMB2, PSMD12, RPS15, ANXA5, VMA21, MTOR, SLC3A2, DARS1, RAB10, RHBDD1, ERLIN1, CYBA, COPG2, MARCHF6, PSMC3, FLNB, DDOST, NDUFC2, ATP5ME, SEC62, ALG13, HSD17B12, AP2A1, FAM8A1, STT3B, RAB11FIP1, ITGAV, G3BP1, PIGQ, ITGB5, STX7, PLXNA1, SPCS2, GP1BA, NUP85, MYH10, MRPL43, DNM1L, RAB41, EMD, ABCF1, CSNK2B, SLC12A2, SSR3, UNC45A, PIK3C2A, RPS2, STOM, LAMTOR2, PRKAR2A, YIPF3, MED12, GYG1, MCM4, AP1M1, RPL10L, POLR2B, GEMIN2, VAMP4, NSF, STX18, FLOT2, GAPDH, VDAC3, RPL7A, VAPB, TBCD, RAB3GAP2, LAMP1, NOP14, PRPF19, ARFIP2, SLC2A1, TOMM40, PLRG1, PIK3R4, EPC1, POLR2L, FBXO45, ACSL1, RPL27A, GYS1, INTS5, HSP90B1, RANBP2, LRRC8A, PRPF38A, DST, MCM5, TUBB8, PLD1, MMS19, RAB18, DAD1, UBQLN1, SCAP, EIF5, TIPRL, MRPL4, HLTF, SEMA4C, PSMF1, GTF3C1, GNAI3, NCAPG, MRPL44, NCAPG2, SCYL1, GNAI1, TOR1AIP2, DNAJC5, RPL9, KHDRBS1, CD151, PEX14, RPL10A, STX6, OXA1L, PRKAB1, KRT10, TMED4, WBP11, RPS11, TMED2, RPL35, RPS16, USP24, EXOC6B, MTA2, DNAJC11, ACTR2, NUP210, CRABP2, PIAS1, SPTLC2, DHX9, NDUFA8, MYO9B, NSDHL, AP2M1, RPL35A, AP1B1, MRPL21, LARP4B, MFGE8, VDAC1, CDK5RAP2, ACLY, WAPL, MFF, RNF126, MAP2K7, CHD1L, OSTC, PSEN2, EIF3H, STX3, MOSPD2, VAMP3, HUWE1, TMEM43, RPS4X, CHCHD3, GTPBP4, NUP160, EMC10, EFTUD2, LMBRD1, PRKCSH, INTS2, NAF1, TAF5, POLD1, MAGT1, RPL18, NUP98, ADAM15, DDX1, LRRC8D, RPL8, TUBB6, FMNL3, GPAT4, PFKL, KIAA2013, PTP4A1, MYH14, HM13, TOMM6, COG6, SLC25A17, RBM15B, TMED1, COX5A, F11R, GPC4, DGKE, COIL, BYSL, FAF1, EIF6, PTBP1, MYO1C, CAPZA1, DKC1, EIF2S1, LDLR, AFG3L2, NDUFA13, SORT1, LAMP2, POR, PSMA4, CD9, FXR2, MRI1, HSPBP1, PLSCR1, MIA2, EIF3D, YIPF5, ATP6V0A2, ITGA5, ATP6AP2, SPTAN1, CNOT10, RAB5B, RBM15, CD47, DNAJC1, EXOC8, PEX3, VDAC2, RPS13, TIMM50, TUBB1, GOLGA2, NDUFB4, NOL9, PSMD1, BAG2, SERPINH1, CKAP5, SEC24C, COXFA4, TXNDC5, EMC6, GNB2, APOO, UQCRH, RABGGTB, ATP6AP1, ALG11, FMR1, MYH9, CCT3, M6PR, G6PD, NOP10, SEC23B, BNIP1, CSDE1, MRPS34, RAB29, HNRNPF, TMED5, RAB6A, DOCK1, EXOC1, GTPBP1, YKT6, HAT1, KRT5, RAB6B, CLASP2, DYNC1LI1, STAT1, SEC11A, PODXL, IMPDH2, STOML2, RIC8A, EEF1G, EIF3K, UBAP2L, CPSF7, LPAR1, TIMM8A, NDC1, BET1, ATP5F1B, VPS51, ATXN2L, DNAJB12, PLIN3, CLINT1, MRPS22, OCIAD1, AHSA1, MRPL15, COPA, ERG28, MON2, NECTIN2, CALU, USP5, BAX, ATM, YWHAH, ATP5F1A, EMC4, GOSR1, VPS45, DNAJA2, PSEN1, DYNC1LI2, NDUFB10, DCTN1, LAMA5, EZR, VTI1A, RER1, NPC1, APPL1, PRKCD, VANGL2, SRPK1, ZDHHC17, APP, SEPTIN2, MAVS

Column: mmc5.xlsx-Supplemental_Table_S4-query_term
Caption: Supplemental Table S4
Genes (1027): IRAK1, PSMD3, SNRNP200, SLC7A11, PSMC3, STX8, LAMP1, DAD1, AP2M1, TRAPPC5, GNG12, RABAC1, OSTC, PPIB, MLEC, EIF5, ARPC1A, DNM2, DNAJC11, NPC1, PSMA1, PFKL, PEX14, YWHAH, LSM10, SEC31A, PSMF1, NUP160, PKP2, SEC22A, P3H1, KCMF1, SSR1, LARP4, STAT1, RAB9A, RPL19, RABGAP1, ADAM15, SPTAN1, FLOT1, FXR2, PRPF39, RPL23, PDIA6, DSG2, GNB2, CNOT1, NDUFA8, ALG14, NDUFB10, PGAM1, ERG28, RAB18, SYP, NRAS, BNIP1, LBR, CYB5A, CRABP2, RPS5, SERBP1, NCLN, LYAR, RPL8, GOLIM4, BAX, DKC1, EXOC1, MT-ND2, MYO1C, TIMM8A, ANXA11, CPSF6, RPL35, SEC24C, MTA2, SLC7A5, FLOT2, MPC1, RPSA, EIF2B1, RAB4A, ANKZF1, GLMN, VDAC2, PDS5A, PLXNB2, ITGB1, TOR1AIP2, YIPF3, RTF1, PSMC2, KARS1, GNL2, PEF1, CYB5R3, CLINT1, EIF5A, MRE11, RPS13, RAB6B, SLC29A3, TECR, PPP2R5C, STOM, DCP2, RAB3GAP2, TMED10, RAB21, VCP, TIMM50, TIPRL, AIMP2, PA2G4, LPAR1, CLASP2, HACD2, DYNC2H1, GNAI3, CD9, NCAPD3, ACTG1, EZR, IPO4, HNRNPF, YWHAQ, TLN1, GEMIN5, CLCN7, AKAP8, CPSF3, RRAGB, PLXNA1, DNM1L, MSH2, ARL2, EXOC3, SRP72, HSPBP1, AP2B1, APOO, LRRC8A, PRKCD, OCLN, CTPS1, RAB11FIP1, DPM1, CLCN5, DERL2, XRCC6, GYS1, GFAP, PRKDC, LAMTOR3, RAB11B, XRCC5, YTHDC1, LAMTOR2, BET1L, PRKRA, RAD50, MFN2, CNOT7, PPIL2, HSPD1, MPC2, GSK3B, TMED5, WAPL, TSPO, TOR1A, ATP1A2, MDN1, SLC12A2, DOCK7, DDX39A, ATXN2L, PRPF6, SCRIB, MAVS, GOLGA2, BAG6, PEX3, CAPZA1, GPAT4, HLA-C, DDOST, EFNB1, SLC38A9, ITGA2, STT3A, MRPL23, ERLEC1, KRT1, TOR1AIP1, RER1, TOMM22, SCD, EIF2S1, POMT1, PLSCR1, SEC23B, SPTLC1, RBMX, IPO5, NEK9, TUBB8, PPP2R1A, ATP2A2, RAB1B, WASHC5, OTUB1, CSDE1, SEPTIN7, POR, RPS6, ATP6V1F, RHOT1, MTHFD1, LARP1, RAB2B, MATR3, DERL1, PSME2, STRAP, ARL1, GEMIN4, EFTUD2, EMC7, RABGGTB, PPP2CA, CSNK2B, POLG, SNAP29, ACLY, MBD2, NSF, UBL4A, ACIN1, TRAM1, IGF1R, EDC4, RPS23, PRKACA, RPL12, MIA2, STX7, AP2A1, GTF3C3, COL4A1, NASP, PTPRS, VAMP8, CHERP, RAB27A, HYOU1, CHCHD3, UBE2D3, UNC45A, KNTC1, DYNC1LI1, VPS52, DDX17, FAM8A1, NCSTN, ATP1A1, COPB1, GOSR1, RANBP2, TUBB6, DCTN1, MTOR, TXNDC5, SRPRB, LYN, PRKAR2B, SRPRA, KRTCAP2, WDR43, CHD3, RNF126, CYC1, NUP155, YWHAZ, SLMAP, TIMM23B, COX5B, NOP58, PHKB, FLNB, CKAP5, GAPVD1, STX10, ARF4, TJP1, ATP6V0A2, MYH14, VMA22, VAPB, SEC61A2, CDK5RAP2, ATP11B, MARCHF6, VKORC1L1, COPE, BET1, EPB41L2, ATP11C, CD151, INSR, RPL28, COPG2, MYO5A, PSMD1, EXOC4, RAB29, HAT1, ACTA1, RAB2A, SEC23A, USE1, UQCR11, HNRNPA2B1, MRPL28, VPS45, DGKE, TXNL1, HTT, ERLIN1, ELAVL1, CDC27, SRCAP, PCBP1, LDHA, TMEM97, AP1M1, NCAPH2, COXFA4, PSMC1, STOML2, MRPL2, CNNM2, TAPBP, AP1B1, EMC4, UQCRH, NAPA, RPS14, TGOLN2, GNAS, DOP1A, RPS12, DDX1, RPS15, EIF6, STMN1, EIF3I, NAT10, LAMTOR4, CNOT6, RPL27, DNAJB6, MT-CO2, FTL, HLA-A, MTA1, KIF2A, SLC2A1, SNAPIN, SURF4, TUBGCP6, VPS53, MMGT1, WDR18, DNAJC1, RPL36, DNAJC7, PSMD12, PAFAH1B2, DOCK1, ECPAS, NUP133, VLDLR, GOLGA7, PSMC5, AFG3L2, USP27X, RPS10, NDUFB9, DYNLL1, APPL1, NCAPG2, MTCH1, MSMO1, CCT3, RPS26, NSDHL, PRPF40A, DSP, RPL15, RPL10A, GNAI1, SLC25A17, CPSF2, M6PR, CDC37, CALU, NDUFAF3, USP5, SSR4, ATXN10, MSH6, NCKAP1, KRT2, NDUFB1, TTLL12, CTDNEP1, IPO7, LMNB1, KRT5, G3BP1, PEX16, DDX42, NDUFC2, NOP56, GET4, EIF2B3, POLR2L, HJURP, RPL10L, PGK1, AIP, RPL24, CELF1, NUP98, FBL, PIGA, DIPK2A, RPS4X, RPLP2, CHD4, RPL13A, LAS1L, EIF3D, STX16, PKM, TUBGCP2, TUBA8, PRPF8, YIPF5, SCARB1, OSTM1, SEC11A, STX6, UBQLN1, RBM15B, RPS8, ATP5ME, DNAJC13, UBQLN4, UTP18, RHOA, PAFAH1B3, LSM14A, RTN1, PRPF38A, RPN1, VPS29, AGPAT2, MFGE8, FYN, STT3B, RPS20, HSP90B1, NAF1, HSPA8, LARP4B, PHB2, SLC25A4, MMS19, NUP42, DHX9, MYH10, ALG11, POLDIP3, PEX11B, TOMM40, CYFIP2, EEF1E1, BCS1L, TOMM70, MCAM, DNAJB12, DARS1, EMC10, XRN1, TEX10, RAB6A, RAB8A, RAB5A, DDRGK1, RPL5, LMNB2, ANXA5, ANAPC4, DCTN2, DDX46, FMNL3, GTPBP4, SCAP, SVIP, EXOC6B, MCM5, FTH1, YIPF4, PRPF19, COG7, PRMT3, DPM3, SPHK2, LAMP2, STX5, ATP6AP1, RAD21, CD47, SRPK1, EEF2, ATP8A1, NUP205, VPS33B, COPA, ENPP1, PRKAB1, GYG1, ABCF1, VPS35L, POLD1, GART, KDELR1, AGPAT1, UBE2N, CD276, PSMC4, CAPRIN1, CD81, CHTOP, ARCN1, WDR77, PTPRA, HCFC1, MFN1, NUP188, LAMTOR1, EMD, PLIN3, PFKP, HSP90AA1, CHD1L, ALG13, RPA3, TMED3, MYO9B, PWP1, MRPL47, ABCD1, HLTF, MFF, APP, MAP2K7, AFDN, HERC2, SACM1L, BYSL, SNAP47, ARFIP2, DDX47, FXR1, PHKA1, ABCB6, RBBP7, SPCS3, COPG1, EIF4A1, EMC3, TOMM6, HK1, SDF2L1, NME1-NME2, STARD3, GET3, NDUFA13, UQCRB, VAMP4, GNA13, GNL1, SEC61B, SPTLC2, HPS6, CPSF7, ITGA5, NDUFB4, EGFR, PSEN2, RAB14, PPAN-P2RY11, RTCB, SCYL1, CYBA, AAMP, RPL27A, LRP1, UQCRC1, RPL11, POLR2B, DDX20, G6PD, TUBGCP3, GNAQ, IQGAP3, PSME3, TIMMDC1, DDX24, XPOT, RPL30, CAT, NCAPD2, MARK2, STX18, COG5, CNOT10, MAGED1, MAPRE2, HSP90AB1, DNAJB11, EXOC6, TPR, PRKCSH, PRKAR2A, COX5A, HSPA5, ABCE1, TMEM43, STAG2, MCMBP, AP2A2, TMCO1, PTBP1, RAC1, GET1, IGSF8, MRPL41, SLC2A8, VANGL2, SPCS1, SLC25A5, LAMA5, MYCBP2, CDK5RAP3, MRPL44, ATP6V0A1, PEX13, API5, DHCR24, NOC4L, ALCAM, DDX18, PLEC, SIGMAR1, RNF31, UBXN4, PIGU, LMAN2, ITGB5, PCNA, MRPL15, SSR3, MYBBP1A, ATP6AP2, RPL7, CPT1A, AHSA1, YKT6, MED1, WDR3, CHP1, GTF3C1, AAK1, GPAA1, GANAB, GEMIN2, ILF2, POMT2, PIK3C2A, RPS27A, ERLIN2, NDUFAF4, OSBPL3, UBR4, VDAC3, CYB5B, DDX5, GOLGA5, SEC63, EIF3E, HUWE1, RPL35A, PLAA, NDC1, MRPS22, PVR, ALG1, VAMP3, FEN1, SLC30A6, MED16, LRRC40, YBX3, HELZ2, HLA-B, MON2, HSD17B10, KHSRP, SERPINH1, OCIAD1, TOMM5, IQGAP1, DNAJA2, TUBB4B, DNAJB14, STARD3NL, DDX6, DNAJC10, ESYT2, ATG9A, EIF3L, PSME1, ATP6V1A, COPB2, IMMT, COX7A2, ARFGEF1, PTGFRN, ESYT1, PIGK, ABCD4, CHMP4B, RIC8A, CHMP2A, NCAPG, PIK3R4, MAGED2, PDXP, LRRC8D, LDLR, NBAS, CDC50A, NOL9, RAB3GAP1, SLC16A1, CEP170, MRPL4, ZWILCH, VTI1B, HSPA13, RPS16, WBP11, ITGAV, MCM4, SEC16A, FANCI, STXBP5, MIA3, DNAJC5, GTPBP1, CCDC47, ATP1B1, PTP4A1, LDHB, HSD17B7, PML, FAF1, ITPR3, PARG, SELENOK, HAX1, EIF2AK2, SELENOS, TACC2, GCFC2, MCM7, COG6, COX6C, CACTIN, SYVN1, INTS2, KRT10, PDCD6, MRPL21, RBM15, SORT1, SEC62, ATM, VCL, EIF3H, AMFR, USP24, NKD1, ARF3, PSMD11, EDC3, PARP1, MED12, IQCB1, RPL7A, EPHB4, SAFB2, EPHA4, MRPL43, MT-ATP6, RPS7, EXOC2, VTI1A, ATP5F1A, PRKAG1, OGDH, WDR41, RPL13, SAMM50, NOP14, CUL3, UBA1, PRKCQ, SPCS2, GAPDH, EIF3K, OSBP2, MRPL10, PKP4, RAB5C, TREML2, HSD17B4, NOP10, ABCD3, AK2, UQCRQ, PIAS1, RPS9, RPL9, RAB41, PIGT, CANX, VPS13A, WLS, EXOSC10, HSD17B12, A2M, PNKP, RCN1, EWSR1, PLRG1, DTNA, UTRN, TNPO2, KIAA2013, ALG9, SLC30A5, YIF1A, RAB5B, BAG2, TMED9, ATP6V1B2, PIGS, ATP1A3, HEATR1, NUP85, CARM1, BAG1, RPL21, BCL2, ATP5MK, RPL18A, MRPS34, APLP2, CFL1, UFL1, UBAC2, NECTIN2, GPC4, COG1, RPS2, CADM1, NUP88, MAGT1, PFAS, DLST, PSMA4, RARS1, TMED2, RAN, ADGRE5, RAC3, PHKA2, PSMB2, STX3, CHMP6, EEF1A1, PODXL, NUP214, ENO1, RANGAP1, PRKAA2, UGGT1, FKBP10, GAK, HNRNPH1, APH1A, COPZ1, PABPC1, RAB1A, STX12, BSG, VAPA, F11R, GNG4, LRRC8E, AP5B1, DYNC1LI2, SLC9A9, RPL18, RTN4, FMR1, SNX3, GP1BA, SLC3A2, TMED4, ANKLE2, COX4I1, VPS35, BID, MYH9, GSK3A, TMED1, TLN2, LMBRD1, EXOC8, IMPDH2, KHDRBS1, TBCD, FLNA, ACSL1, SEPTIN2, ATP1B3, COIL, ILF3, AP3B1, AP3D1, AIMP1, SEC22B, RUVBL1, VIM, COX7C, USP9X, ACTB, RAB3A, PLD1, HM13, DYNC1H1, VDAC1, INTS5, PHB1, MOSPD2, EEF1G, RPL32, DST, FBXO45, EIF3F, VPS51, RPS11, NUP210, CALR, ACSL6, SEC24B, GNA11, ZDHHC17, STIM1, MAP1B, ATP5F1B, HOOK1, TP53, UBAP2L, GORASP2, CLTC, JUP, RHBDD1, RAB10, PSEN1, SEMA4C, CAMLG, TAF5, CSNK2A1, PIGQ, ATP5PD, MTX1, TRAP1, GOLGB1, ATP5F1C, HNRNPC, ERH, CS, XAB2, MRPS24, MARK3, OXA1L, EMC1, NAGLU, VMA21, RPS18, KIFC1, SEC24A, EMC6, MRI1, PCYOX1, RECQL, RRP12, ACTR2, GTSE1

Column: mmc3.xlsx-Supplemental_Table_S2-Symbol
Caption: Supplemental Table S2
Genes (182): APP, GNG7, GNA11, CAPNS1, DLG3, PAQR4, BCAM, GNL3L, LRP1, PSEN2, NDUFS5, EFNB1, ULBP2, KDELR1, HMMR, DSG2, HLA-A, ATP5F1A, COX6C, ATP5MK, NDUFB9, GNL3, NDUFAF3, ADAM15, SLC3A2, MYO18A, COXFA4, UQCRB, MFGE8, TLN2, KDELR3, ITGB1, ACBD5, IGF1R, CD47, SDHC, GNAI2, SRC, UTRN, EPHB4, KTN1, NDUFA8, ARHGEF2, COX7C, GPR108, GNAI3, PAQR3, TSPAN3, UQCRC2, PLXNB2, SNX27, NECTIN2, INSR, GPC4, LPAR1, GPC6, PDLIM5, COX7A2, FYN, ARPC2, RABGAP1, PTCH1, MPP3, CD81, NDUFB1, CDH2, VLDLR, ATP5F1C, ETFB, SCARB1, GIPC1, SLC7A5, COX4I1, UQCR11, COA1, MT-ATP6, YWHAB, REEP4, TSPAN6, ARPC1A, ULBP3, REEP2, NDUFA11, NDUFA13, HLA-C, CD320, NHERF2, BSG, GNG12, ATRN, COX5A, TSPAN13, ITGAV, F11R, ATP5F1D, APH1A, DTNA, CYC1, GNA13, ATP5F1B, ADGRE5, KLRG2, PLEC, TAPT1, EGFR, ADAM9, MPZL1, PLXDC2, GNB2, AHNAK, UQCRQ, ITGB5, FLNA, FLNB, ANXA2, ANXA5, LRRC8D, GPR180, PLCG1, LEPROT, PSEN1, CD151, GNAI1, NDUFB7, UQCRH, NDUFC2, ATP5ME, GNL2, GNG4, CD9, MPP1, CD302, CD63, SCRIB, ITGA6, GNAQ, TNFRSF10B, MT-ND4, TLN1, PVR, EPHA2, LAMA5, LYN, FRRS1, IGF2R, ITGA2, PEX13, ADGRL2, TMEM219, LEPROTL1, XPR1, UNC5B, MT-CO2, NDUFAF4, S1PR2, MT-ND2, SDHB, CYCS, ATP5MG, VCL, LRP2, COX5B, APLP2, CD58, SLC7A11, GNAS, COX7A2L, GNG5, PDZD8, NCSTN, EFNA5, UQCRC1, EPHA4, HLA-B, KDELR2, COX20, NDUFB10, PLXNA1, ITGA5, NDUFB4, SEMA4C, GPR107
